Source: Rummagene, which extracts columns of genes from supplementary tables. Genes are given as human symbols even where the study used another organism, and not in the table's order.

Genes (12): SPTLC1 FUS CHCHD10 SOD1 HECW1 SARM1 VCP UNC13A TBK1 PARK7 UBQLN2 C9orf72
Column: 41540_2025_Article_501.nxml-Table_1-Gene_Mutation

Paper: PMC11914587
